Paper: PMC9628669
Source: Rummagene, which extracts columns of genes from supplementary tables. Genes are given as human symbols even where the study used another organism, and not in the table's order.

Column: jitc-2022-005548supp003.xlsx-CD4_CXCL13-FeatureName; jitc-2022-005548supp003.xlsx-CD4_CXCL13-GeneID; jitc-2022-005548supp003.xlsx-CD4_CXCL13-GeneSymbol
Genes (158): STRIP2 PLLP CLU ALDH1B1 LRRC2 G0S2 ADCY1 WDR4 IFT140 HIVEP1 CD38 ACYP2 NKG7 EIPR1 C12orf76 EPAS1 IL21 METTL1 LAT2 FBLN5 ADGRG1 PATL2 H1-5 PRDM1 SMN1 DNAJA4 PHKG1 RAB38 PDXDC1 LHFPL6 AKAP8 LAG3 TNFSF9 FARS2 VASH1 C11orf96 TSPAN13 RHEBL1 RBM47 WARS1 SSBP2 MB21D2 FURIN GZMB BARX2 SERAC1 ATP8A2 VDR SLC25A10 SYTL3 ZNF282 PVR MFSD2A CDC45 SLC22A17 CXCL10 LRRC75A MTFP1 IL17F PKM APOE NMT2 TNFRSF9 HAP1 IL17A DNHD1 KIFC1 ZNF33B IDO1 FLT1 CDK6 FANCL ACOT7 CLCN5 CARS1 C5orf34 ZNF25 NSUN7 ZBED2 REEP2 EBI3 PTPN23 CDC14B SUPT3H GNGT2 FBXO3 HAVCR2 SPI1 TMEM191B C1QA C1orf56 NME1 ADGRG5 SBF2 IL2RA ZBTB32 CTLA4 CXXC5 TNXB FAH RUNX3 XCL1 CXCL16 CCDC121 VNN2 RFTN1 RAD51 LYSMD1 PCMTD2 P4HA2 BSPRY CD109 CCDC34 CCL3 NSUN6 PRSS23 IRF4 HSPB1 MT1G RNF123 ITPR1 IPO13 ZC3H12C NAMPT ZNF793 PMEPA1 KRT7 GPRIN1 ENTPD1 AKTIP KRABD3 HMMR GZMH XYLT2 CDKN1A ESPL1 IFNG RGS16 MAN1B1 SLA SSH1 CDC42EP3 ST6GALNAC3 SRC CEP85L MYOF TFRC ACTMAP MICAL2 IL2 SLC28A3 SLC1A4 C16orf54 SLC2A6 ARL3 H3C10 CTF1 RNF212

Column: jitc-2022-005548supp003.xlsx-CD117_progenitor_cells-FeatureName; jitc-2022-005548supp003.xlsx-CD117_progenitor_cells-GeneID
Genes (177): SLC8A1 GPX7 TFPI SCRIB LGMN PHLDA2 TMED7 PLEC INTU TMT1A GABARAPL1 DMKN SAMD4A CCDC92 MMP9 TMEM106A GNLY RNH1 ZNF526 NPTX1 CYP1B1 SLC23A2 PIM3 MRPL57 TNFSF10 SCG2 IL1B S100A13 BRD1 NAB1 GJA1 FBN1 MRPL28 AARSD1 EDN1 CD55 F2R DNAJC10 PUS10 ASB2 EIF3A MRPL32 HLA-DQA1 ADAMTSL2 AOPEP ZNF496 MAST4 TSEN34 C1QTNF6 GHRL THAP9 NFXL1 USP46 LMNB2 BBOF1 DPF2 SLC44A1 NAALADL2 CKB MYO1D CRTAM TRAPPC2 PKDCC PI3 MPLKIP LMO4 TFAM PAX5 TMEM237 GZMB PLLP TMED1 B3GAT2 MS4A1 KLHL17 PLK2 IL17F YBX3 IFI27 PNOC CACTIN GBP1 CCL3L3 TFRC BCL7A SIRT7 STMND1 KRT19 HIVEP2 TCIM ERF PPOX CSGALNACT2 TICAM2 DBN1 PDIK1L CRNKL1 OTULIN CYB561D2 ELF2 HLA-G IFNG CD24 NREP B3GALT2 PTGDR SPINK2 CCNF NME6 TPSAB1 GZMH USP54 AFF3 CAV1 CXCL10 SREBF1 SFRP4 ZNF713 TIMELESS MT2A ACOT9 TCEAL9 HAUS7 WFDC2 VIPAS39 ZCCHC3 G0S2 SLPI LTB IL6 PBX1 PRR5 WDR72 RENBP IRF2BP1 IFFO1 CALHM6 CARD16 ID3 POLA2 TNFSF13 IGFLR1 ZC4H2 BRIP1 KRT18 ZDBF2 CD48 BASP1 SPIN1 IRF8 DDX21 GDPD1 ID1 TIGIT RAB23 IL33R ACP5 SHLD3 DCK CCL4L2 RBP1 SPIB PYGB APOLD1 PRR11 CCND3 PDLIM1 LST1 ZNF622 FBXO9 RNF113A MISO1 ARHGAP32 KRT8 C12orf75 CD151 CCDC85B

Column: jitc-2022-005548supp003.xlsx-CD117_progenitor_cells-GeneSymbol
Genes (177): NAALADL2 TICAM2 MS4A1 DBN1 APOLD1 GPX7 GDPD1 PLEC RNF113A CCND3 PLLP DNAJC10 ACP5 WDR72 VIPAS39 IRF2BP1 TIGIT CD24 AOPEP IRF8 MPLKIP PDIK1L STMND1 MT2A ZNF496 MISO1 NME6 SCG2 GABARAPL1 SPIN1 TIMELESS ID3 IGFLR1 BASP1 MRPL32 TPSAB1 CCL3L1 PIM3 SHLD3 DCK USP54 ID1 TMT1A CD48 TCIM PPOX LST1 B3GAT2 C1QTNF6 ZC4H2 TNFSF10 PHLDA2 DDX21 BCL7A USP46 PDLIM1 S100A13 KLHL17 MRPL28 LMNB2 CD55 GNLY PUS10 PYGB GHRL CCNF HLA-G ZNF622 ACOT9 SPINK2 SIRT7 TFRC NREP ZNF713 ASB2 SREBF1 NPTX1 PAX5 RNH1 SFRP4 INTU PTGDR KRT8 IFNG PKDCC DMKN MYO1D SLPI CCDC92 TMEM106A DPF2 CYP1B1 F2R FBN1 YBX3 C12orf75 SCRIB BBOF1 CACTIN IL6 LGMN IFFO1 TNFSF13 PBX1 GJA1 GZMH OTULIN NFXL1 LTB POLA2 BRIP1 PRR5 ZNF526 CCL4L2 GZMB ZDBF2 HIVEP2 PRR11 CAV1 THAP9 CALHM6 TRAPPC2 AARSD1 TMED1 HLA-DQA1 SLC44A1 PNOC FBXO9 MRPL57 IFI27 MAST4 MMP9 LMO4 CARD16 RAB23 CD151 AFF3 KRT18 TFPI TMEM237 TMED7 CYB561D2 ELF2 ERF PI3 CRTAM NAB1 EIF3A SLC8A1 GBP1 RBP1 RENBP EDN1 SPIB CSGALNACT2 CXCL10 BRD1 CCDC85B ARHGAP32 SLC23A2 G0S2 KRT19 ADAMTSL2 IL33R B3GALT2 SAMD4A HAUS7 WFDC2 CKB TFAM CRNKL1 PLK2 TCEAL9 TSEN34 IL17F IL1B ZCCHC3

Column: jitc-2022-005548supp003.xlsx-Effector_-_Cytotoxic_CD8-FeatureName; jitc-2022-005548supp003.xlsx-Effector_-_Cytotoxic_CD8-GeneID
Genes (174): SH3GLB2 SPRY1 FCGR3A USP24 PGS1 FBXO5 BLTP3B S100A10 PLEK ZDHHC20 MGAT2 IKZF2 ZNF687 PIP4K2C YPEL2 ANKRD37 CAPN12 IFITM1 MRNIP IFI44 CCDC85B ICOS NOL7 RRS1 PIP4P1 BRD9 ZC3H3 ZNF699 IBA57 RANBP1 MARCKSL1 CTDSP2 ITGAV PNMA1 ZNF440 UTP18 GCH1 DTHD1 RRAGB RYK VNN2 S1PR4 ARGLU1 PCGF3 LMTK3 DDRGK1 ALYREF DESI1 ZNF235 HIP1R BBS10 ATP2B1 SRRM2 H4C5 ETS2 FCER1G ZNF707 SLC25A36 LSR ANTKMT PTP4A2 ZC3H11A KLRC4 ATXN7L1 OXSR1 H3C4 UBE2Q1 TMEM70 NXT1 OTUD1 CRYBG1 CREB3L4 TUBB2A NCF1 MAP1LC3B DNPH1 RFX3 SMIM10L1 TTC22 GNB1 GATB GLRX5 GZMH SERPINI1 TTC39B ARFGEF2 CSAD PDPR P3H1 PRDM4 TBC1D25 ATP7A TPRG1 XPO4 MYO9B BRF1 ANTXR2 IFNG KRT86 ZNF785 NBEAL1 FLNB IFI6 SEH1L SLX9 ERO1B RABGAP1 SHISAL2A PTER PDLIM4 DEXI GPR137B MIF TMEM63B RNF185 PUM1 CALM1 PAK2 PTMS LTB DGKD STK17A TMEM265 PEX6 GABPB2 CEBPG TRIM37 CDK2AP1 RRP1B NMB ZDHHC18 FPGS BAG2 RIC8B RPL13 TENM1 CARF C1orf216 HDAC9 CHIC1 SAP30 KCNK6 KLRG1 EVC2 KIF9 ENC1 TSPAN5 TMPO RASA3 EIF3F MAPDA ZNF318 DTD2 HPS3 CENPH PRR5 H2AC25 IFI44L RNASE6 LAYN PPP1R12B SLC52A2 MPV17L2 ERN1 PRPF40B MCOLN1 TSPYL2 ZC3H12D FAM89B ZKSCAN4 CLASRP SLC30A5 PPP6R1 OTULIN

Column: jitc-2022-005548supp003.xlsx-Effector_-_Cytotoxic_CD8-GeneSymbol
Genes (176): PCGF3 BAG2 ANTKMT CDK2AP1 FCER1G SLC30A5 CLASRP KIF9 NBEAL1 GLRX5 ZNF699 GATB ARFGEF2 TTC39B ZNF318 CTDSP2 IBA57 DTD2 DDRGK1 C1orf216 SLC25A36 SMIM10L1 NBL1 TBC1D25 PPP6R1 DEXI MIF ZDHHC20 MYO9B TMEM265 MAPDA ZC3H3 P3H1 PDLIM4 IFI44L S100A10 ATP7A FPGS MGAT2 NMB H3C4 TSPYL2 OXSR1 LAYN SERPINI1 HDAC9 PLEK SEH1L CSAD CEBPG ANKRD37 IFI44 PUM1 STK17A RNASE6 ZNF687 CHIC1 TMPO GPR137B ZC3H12D LSR TMEM63B BLTP3B LTB RRAGB NXT1 MCOLN1 RRS1 USP24 XPO4 PAK2 PTER PRR5 HIP1R EVC2 YPEL2 DGKD DTHD1 ZC3H11A TSPAN5 SH3GLB2 EIF3F BRD9 CRYBG1 PDPR H2AC25 RRP1B HPS3 TENM1 ITGAV TRIM37 PPP1R12B RABGAP1 CENPH IFITM1 CALM1 VNN2 H4C5 IKZF2 PRPF40B NCF1 PTP4A2 ICOS ZNF707 ZNF785 SAP30 ERN1 FAM89B FCGR3A BBS10 RASA3 TUBB2A SPRY1 RANBP1 SLX9 CCDC85B SLC52A2 PNMA1 PGS1 FBXO5 KLRG1 ARGLU1 ENC1 RPL13 IFNG RNF185 MRNIP ZNF235 LMTK3 CARF GCH1 MAP1LC3B MPV17L2 IFI6 PIP4K2C OTULIN KCNK6 GNB1 RYK ANTXR2 SRRM2 KLRC4 BRF1 UTP18 CAPN12 PEX6 MEF2B CREB3L4 SHISAL2A GZMH ERO1B RIC8B NOL7 DNPH1 S1PR4 RFX3 FLNB PTMS GABPB2 DESI1 TMEM70 ATP2B1 PIP4P1 OTUD1 ZNF440 ZDHHC18 ALYREF TPRG1 MARCKSL1 PRDM4 ETS2 ATXN7L1 ZKSCAN4 TTC22 KRT86 UBE2Q1

Column: jitc-2022-005548supp003.xlsx-Effector_-_Exhausted_CD8-FeatureName; jitc-2022-005548supp003.xlsx-Effector_-_Exhausted_CD8-GeneID
Genes (128): FGD2 BSDC1 TMEM178B LIAT1 PIM1 CDKN1C PCLAF MED19 FES TNK1 FLT1 ZBED8 LGALS4 PRDM5 ZNF391 BATF3 RNF43 DYNLRB2 FER TMEM176B TWNK IL21 RAB11FIP5 C1QB DMD DTL RPS10-NUDT3 G0S2 PHGDH PTPDC1 H4C15 ORC6 PACRGL SCRG1 USP35 NOTCH4 PRDM10 PRDX4 NKX2-3 NLK PADI4 RAB3D ZNF57 MCM10 PER1 BAIAP2L1 SLC48A1 UBE2C MORN4 CDC20 ATP6V1E2 ZC3H10 LRG1 KLHL35 EDEM2 CDKL5 TWIST1 C2orf81 TMEM140 MGAM INAFM2 IGFBP6 MTMR12 ATAD5 AGER H1-0 POLD1 USP40 JCHAIN L1TD1 HSPA4L KLHDC9 FAM184B IL3RA CPQ IFI30 IL18 CBFA2T3 CUL9 RAB9B KRTCAP3 FECH CXCL16 FCGBP NMT2 DUSP5 HNMT C1orf56 VPS37C ZDBF2 DDIAS TEX48 SOX4 FAAH BCAT2 MSANTD7 CCDC85C KCTD7 MYBBP1A GPN3 ALDH7A1 LRRC75A CD14 ZNF558 DCLRE1A SBF2 DRC12 ALKBH3 SETD7 CDH1 ESR2 FANCA FKBPL GNLY ULK1 NIBAN2 NOC2L ZNF425 ACRBP DET1 KNSTRN IFNG HAPLN3 PHKG1 TOP3B ACSF2 RGPD2 PTRHD1

Column: jitc-2022-005548supp003.xlsx-Effector_-_Exhausted_CD8-GeneSymbol
Genes (127): FES JCHAIN IL18 USP35 PER1 CD14 FLT1 PHKG1 ESR2 MGAM ULK1 TEX48 NLK NMT2 NKX2-3 FANCA L1TD1 ATAD5 NIBAN2 RAB9B C1QB FECH TMEM178B DMD UBE2C RPS10-NUDT3 DET1 RNF43 LRG1 CDKL5 ZNF57 PHGDH CDKN1C MCM10 H4C15 ALKBH3 KRTCAP3 DDIAS DCLRE1A IFNG BAIAP2L1 SCRG1 PACRGL DTL DYNLRB2 PRDM5 ATP6V1E2 PADI4 G0S2 FAM184B TMEM176B TWNK GPN3 KNSTRN MORN4 FKBPL BCAT2 CDH1 ZC3H10 HSPA4L TMEM140 GNLY INAFM2 TNK1 CBFA2T3 ZNF425 HAPLN3 PRDX4 FER C1orf56 NOTCH4 IFI30 NOC2L RGPD2 CXCL16 ALDH7A1 DRC12 MTMR12 PCLAF EDEM2 LIAT1 ZNF391 FCGBP ZBED8 H1-0 CPQ SLC48A1 POLD1 ORC6 CUL9 USP40 KLHL35 SOX4 PIM1 ZNF558 TOP3B SETD7 LRRC75A IL21 RAB11FIP5 DUSP5 C2orf81 FAAH ACSF2 LGALS4 CCDC85C ZDBF2 PTRHD1 RAB3D BSDC1 MED19 TWIST1 KLHDC9 AGER FGD2 ACRBP MYBBP1A BATF3 HNMT PTPDC1 IL3RA VPS37C CDC20 SBF2 KCTD7 IGFBP6 PRDM10

Column: jitc-2022-005548supp003.xlsx-GammaDelta_T_cell-FeatureName; jitc-2022-005548supp003.xlsx-GammaDelta_T_cell-GeneID
Genes (155): UBXN8 CALM1 PET117 SNX15 WDR59 CERT1 ELL2 GREB1L UNK FOS NOTCH2 ZNF343 KLHL8 PIM1 IFI44L FBXW9 SOCS1 LYRM4 WDR13 CBX1 IFIT1 GTSE1 MLEC BATF PHF19 EIF4EBP1 TNF MPZL1 FAM161B IL18 RGS16 SNX8 JUNB JUN URGCP STXBP5 RCAN2 PLA2G4C PTPRN2 DRAXIN PARP12 RGS1 SLAMF8 FCGRT MIF TNFRSF9 NAT10 NT5C3A PACC1 DIPK1A HSPA1A IFI6 SCD5 ZNF577 VAC14 OPA3 KMT2B KDM2B ADCK2 CFAP54 LMOD3 DUSP5 DCXR METTL26 OAS1 CTLA4 ARL15 TMOD1 USP18 SPIN2A SPATA33 STX1A UBXN6 CYC1 FBXO21 STAP2 SOX4 PXN SNN TCF4 CASP6 NANP RELB HARS2 SNAP29 ETV7 MZB1 COQ10A SFXN5 SIPA1L2 CXCL13 UPK3BL1 GFOD1 SIGMAR1 MROH6 TMEM225B PIK3IP1 URB1 CHAC2 STAT1 EGR3 MED30 ALKBH7 PPP6R1 TTLL12 GLA LRRC20 CD2AP POLR3B SLC12A2 HDAC10 COTL1 CHLSN LMNB1 ABHD3 CD38 CBX8 RPL13 HTRA2 B4GALT2 FIRRM XCL1 FXR2 TLE4 CCL3L3 ADCY3 KLF2 CD79A VPS51 HLA-DQA1 INTS5 BCAT1 FSIP2 BCL7A EGR1 MAF1 UBR4 NECTIN3 CMAS BTK NMUR1 TSPYL4 GALNT4 PCDHGA10 CCL3 ZMYND8 HLA-DRB5 ELP6 POGLUT1 DDX31 DGCR6L CAMK1 SRC SMAD7 RCC2

Column: jitc-2022-005548supp003.xlsx-GammaDelta_T_cell-GeneSymbol
Genes (155): NT5C3A OPA3 PET117 BCAT1 HTRA2 RPL13 TCF4 USP18 CALM1 UBXN6 STAP2 SFXN5 SOCS1 IFIT1 KLHL8 FSIP2 PXN URB1 PTPRN2 RGS1 SOX4 TLE4 SLC12A2 NAT10 FXR2 SNAP29 SLAMF8 KMT2B UBR4 GFOD1 HDAC10 TSPYL4 GREB1L ELP6 KLF2 NOTCH2 CD79A MPZL1 CHAC2 PACC1 SIGMAR1 OAS1 VAC14 STX1A CBX8 JUNB BTK DCXR DGCR6L TNF SMAD7 HLA-DRB5 PPP6R1 RCC2 B4GALT2 COQ10A TTLL12 COTL1 NMUR1 SPATA33 KDM2B ADCK2 CCL3 SCD5 TMEM225B LYRM4 EIF4EBP1 ELL2 LMNB1 GALNT4 MZB1 MAF1 GTSE1 DIPK1A POLR3B ALKBH7 MED30 ZNF577 BATF RELB NANP TNFRSF9 CERT1 WDR13 CD2AP UNK VPS51 CD38 PARP12 WDR59 RCAN2 HARS2 IFI44L CTLA4 IL18 PCDHGA10 URGCP CXCL13 JUN MROH6 CFAP54 SRC METTL26 TMOD1 STXBP5 CASP6 STAT1 LRRC20 XCL1 BCL7A CAMK1 INTS5 FAM161B SNX15 NECTIN3 PLA2G4C ARL15 DUSP5 PHF19 HLA-DQA1 ADCY3 EGR1 EGR3 PIM1 CBX1 POGLUT1 UBXN8 CMAS DDX31 PIK3IP1 SNN CHLSN FCGRT SNX8 FBXW9 FBXO21 CCL3L1 FIRRM RGS16 SIPA1L2 CYC1 GLA HSPA1A IFI6 DRAXIN MLEC UPK3BL1 MIF LMOD3 FOS ABHD3 SPIN2A ETV7 ZMYND8 ZNF343

Column: jitc-2022-005548supp003.xlsx-Memory_B_cell-FeatureName; jitc-2022-005548supp003.xlsx-Memory_B_cell-GeneID
Genes (127): KIF23 SOCS6 LCN8 LDLRAP1 MTMR12 CTTNBP2 HSPA5 RBFA RECQL5 DNAH1 PLXND1 FLVCR2 RRM2 CHMP6 FKRP SPOCK2 NUP133 UNG ZNF2 GBP5 ZFHX2 A2M PBK HRK SUSD1 PET117 CCDC30 MOB3B FBP1 ADGRE2 FUCA1 CETP GRAMD2B KIF18A LRRC75A TM6SF1 ZNF80 NLRP3 KAT6B MTHFD1L STN1 C1orf56 TMEM191B ADI1 PACSIN1 ANG IGSF6 SLC25A37 NT5DC2 TNFAIP6 GBP4 ZNF69 GBP1 GMPR LSM2 IGFBP7 DYNC2I1 PRPF18 PRMT6 TYMS KLHL14 EEF1AKMT2 SDC1 RPS10-NUDT3 CXCL9 MANSC1 AIFM2 MFGE8 MKI67 SACK1D B3GALT2 DNAJC5B ALAS2 CTH KCNMA1 ZYX DLGAP5 PTGR1 ITGAM ZSWIM1 EID2B SAPCD1 IL1RN LHPP PTPRF NIBAN3 EIF3J QTGAL H3C8 GABPB2 GDPD3 NAPRT PPME1 ACSL1 IGSF10 SIK2 CRB3 AURKB AMACR TYW2 CDC42SE1 IFI27L1 EDC4 EFCAB5 PPP6R1 TMEM237 NBEAL2 DOK7 SLC26A11 RGPD2 GYG1 PRSS16 GRAMD1A ADHFE1 TSPYL1 NUDT8 FAXC BAIAP3 TNFSF13B ACACA BOLA2B GNMT PRSS53 TUT7 PTDSS2 STAP2 GPR146

Column: jitc-2022-005548supp003.xlsx-Memory_B_cell-GeneSymbol
Genes (128): RRM2 TNFAIP6 GDPD3 AMACR GYG1 KIF23 PPME1 STAP2 SACK1D KAT6B EEF1AKMT2 PTPRF KIF18A GABPB2 EDC4 DNAH1 ZYX MOB3B NUP133 FBP1 SOCS6 IFI27L1 TMEM191B EID2B PLXND1 FAXC TM6SF1 ACSL1 NIBAN3 ZNF2 SLC26A11 PACSIN1 ZNF80 GBP4 ADGRE2 EIF3J IGSF6 NT5DC2 RBFA ZNF69 SUSD1 TYMS NAPRT STN1 SAPCD1 MTMR12 B3GALT2 PTDSS2 GRAMD1A PRMT6 CTTNBP2 HRK TUT7 DOK7 SIK2 GRAMD2B MFGE8 CTH BOLA2B LSM2 DLGAP5 LRRC75A CETP HSPA5 MTHFD1L SDC1 PBK AIFM2 IL1RN GMPR AURKB PRPF18 PET117 PANO1 FKRP ANG LDLRAP1 NUDT8 ACACA TYW2 PRSS16 NBEAL2 PPP6R1 GBP1 GBP5 CRB3 ZFHX2 CHMP6 CDC42SE1 LHPP KLHL14 ITGAM MKI67 CXCL9 SLC25A37 FUCA1 TSPYL1 ADI1 BAIAP3 CCDC30 EFCAB5 MANSC1 DYNC2I1 UNG SPOCK2 TMEM237 PTGR1 GPR146 RPS10-NUDT3 ALAS2 IGSF10 LCN8 QTGAL A2M KCNMA1 DNAJC5B RECQL5 ADHFE1 TNFSF13B GNMT C1orf56 RGPD2 NLRP3 PRSS53 FLVCR2 H3C8 ZSWIM1 IGFBP7

Column: jitc-2022-005548supp003.xlsx-Naïve_CD4-FeatureName; jitc-2022-005548supp003.xlsx-Naïve_CD4-GeneID; jitc-2022-005548supp003.xlsx-Naïve_CD4-GeneSymbol
Genes (127): H3C2 CCL8 PILRA SPINK2 ADAP1 CDC42EP3 EIF4G3 FSD1 LPIN2 VPS54 ECRG4 TLR5 E2F6 KIF3C SLC24A1 FGFRL1 LRG1 BABAM2 INCENP PRRG3 SNPH ADGRE5 ENHO WDFY4 RELT GBF1 SLC4A4 LIAT1 DPCD ZNF587B SCRG1 GREM2 MTFMT CCNB2 SUPT3H RAB3A UFSP1 NMT2 CIT COXFA4L3 PLAC8L1 CCND1 OR2A25 NFKB2 PCBP3 ARG2 CCDC171 MARVELD2 LMO4 IL10 PRKD2 PHEX MSL3 STAT1 PAQR8 NOD2 CIZ1 AP3D1 PLA2G6 VCAM1 BMPR1A DOCK4 CES1 AMBRA1 TNFAIP2 FBXL18 FKBP3 MCM3AP WDR91 GPA33 TPTE LRRC59 SIN3A SERPINI1 HES4 KLHL31 ZNF543 KCTD7 MYO7A TRIM72 EPSTI1 RYR1 PHKG1 SPRED3 RTEL1 NOTCH2NLA ANKRD6 TNFRSF9 ACOT7 CAD FOXB1 TYMS FN1 CD38 IRF2BPL NAA10 COLQ RSPH9 CXCR5 KIAA1671 PCLAF G0S2 TMEM140 INAVA DCTN5 TCTA GSTCD MKI67 MDN1 GBP4 FCRL6 TSHR CXCL13 MED15 EGLN3 EPHX4 SIPA1L2 SLC43A2 HSD17B1 FBXO41 PDE1B RPS10-NUDT3 INTS3 GFM2 IL12RB2 SAMD4B MMP15

Column: jitc-2022-005548supp003.xlsx-Naïve_Progenitor_CD8-FeatureName; jitc-2022-005548supp003.xlsx-Naïve_Progenitor_CD8-GeneID; jitc-2022-005548supp003.xlsx-Naïve_Progenitor_CD8-GeneSymbol
Genes (126): TNRC6A ARMCX2 NCKAP1 NUAK1 GNLY ZDHHC21 H2BC10 ARHGEF37 SEC24A TDRKH BAIAP2L2 FADS2 CABP4 ARMC9 FOXRED1 TNS3 PLPPR2 IGSF22 CHST14 CDKN1C YJEFN3 PIEZO1 ADGRE1 FITM1 IL20RB PSMG1 ADARB1 H3C8 POP7 TMC4 NDC80 DENND2A GZMB ZFR2 IL3RA SLC25A19 MYO19 GDPGP1 ITGB1 H2AC16 CIDEB IFNG TNF TMEM191B ZBTB8A GLI1 PPP4R2 ITGAX ALDH2 EFCAB10 TRIM7 SLC39A14 GABBR1 GLUL CDCA3 CLCN7 ATP8B3 GRM6 SATL1 VRK1 ATG14 JPT2 EGR2 TAS2R4 KBTBD8 WDPCP FUT4 ADAM12 NEDD1 TRAIP IL1RAP NFKB2 YJU2 HDX KLHL17 WARS1 LRTM3 APOBEC3A ZNF382 COX18 CAMSAP2 ZNF70 FBXO25 RPUSD1 LRRC75A TRA2A MRPL3 MED23 POLD1 VDR OR4D9 HNRNPH1 DEF8 SCO2 C18orf54 VTI1B APBB1 MROH8 UBR3 EEF1AKMT4 KCNJ13 TBC1D17 RAB13 NAP1L2 MADD ZGLP1 TAF1A SMIM43 BIRC5 NEK3 BOLA2B EPDR1 C16orf54 POFUT1 GPSM1 PRDM10 C1orf56 CTLA4 PELP1 PDPK1 F2RL1 ASF1B EIF2S3B GLB1L2 PHF13 TXNDC5

Column: jitc-2022-005548supp003.xlsx-NK_cell-FeatureName; jitc-2022-005548supp003.xlsx-NK_cell-GeneID
Genes (146): AGTRAP MROH8 GLIPR1L2 SNRPB SLC39A9 C1orf56 CD70 HES6 PPA2 ZNF213 SLC66A2 CNTLN PPP1R12B TMEM143 PSEN2 WDCP ITGA3 PIK3R4 TULP3 SOCS3 SMNDC1 SYNM SLC7A5 SLC17A9 FDX2 CBX8 HIVEP3 CHID1 FAM193B KLRG1 N4BP2 TRMU IKZF2 CMC4 EVC PBX1 UNKL COPZ2 IMMT TRAF2 PIPOX TECPR2 FAM169A H3C2 MAF TDRD15 TLCD3A NUDT5 TCAIM METTL1 ARL15 RBBP8 SETBP1 TCTN1 H2AC17 TNFRSF17 SLC30A4 CTSL LOC122513141 BUB1 LRRIQ3 PAFAH1B3 IGSF6 TTC16 LIG4 ERCC6L LRRC7 ETS2 FLACC1 RCL1 ANKRD36 SFR1 H2AC15 SNX27 SPON2 SMPDL3A PDGFRB NFKBID CSF2RA JKAMP CCL1 H2BC6 SH3BP5L ATG16L1 YRDC CAPRIN2 GPR137B SIRAL1 CPT1A DDX41 PCBD1 COCH LRRC59 SNAP29 RRM2 OSBPL10 ZNF320 TTC21B NUAK1 CEP15 DEAF1 G2E3 AEBP1 SMG5 KLHL33 PPM1D ADRB2 PPP1R9B ATXN7L1 SFTPB GOSR2 KCNQ5 PLAA H2AC11 TWF2 KLRC2 KICS2 PYGO2 ZSCAN31 AMACR N4BP3 DCP2 EVA1B PCED1B CXCL13 CAMSAP2 CTLA4 C19orf38 STXBP1 CDKN1A NME1 GK TRAK2 BATF MCM10 NPTN NT5C3B KRT8 CENPF PARD3 PTRH2 DCTPP1 NMT2 PSTK XXYLT1 PPARA

Column: jitc-2022-005548supp003.xlsx-NK_cell-GeneSymbol
Genes (145): CSF2RA FAM193B SMNDC1 TTC16 LRRC7 ATG16L1 PDGFRB KRT8 MAF ADRB2 CTSL IKZF2 SFR1 MCM10 SNX27 NMT2 OSBPL10 CNTLN PIK3R4 PIPOX LRRIQ3 YRDC CD70 HES6 H2AC17 NT5C3B PAFAH1B3 H2BC6 AGTRAP METTL1 KLHL33 CEP15 GOSR2 PTRH2 ETS2 PCBD1 WDCP EVA1B JKAMP KICS2 NUAK1 GLIPR1L2 FLACC1 ZSCAN31 CCL1 CAPRIN2 PPP1R9B LIG4 IMMT ERCC6L SOCS3 C19orf38 HIVEP3 SNRPB TRAK2 PPM1D SFTPB SNAP29 CAMSAP2 SETBP1 SLC30A4 DEAF1 CPT1A N4BP2 TNFRSF17 GK C1orf56 FAM169A COCH RRM2 ARL15 TMEM143 SIRAL1 DDX41 RCL1 CENPF PPA2 ITGA3 H2AC15 LRRC59 TLCD3A PLAA SLC17A9 XXYLT1 PCED1B ZNF320 PPARA ZNF213 TECPR2 NFKBID TULP3 SYNM TCAIM H2AC11 SH3BP5L SLC39A9 SMPDL3A CMC4 TRAF2 GPR137B SPON2 PPP1R12B CTLA4 CDKN1A NPTN CHID1 SLC66A2 G2E3 FDX2 STXBP1 SMG5 PBX1 AEBP1 DCP2 BUB1 ANKRD36 NUDT5 PARD3 TWF2 SLC7A5 UNKL KCNQ5 PSEN2 CXCL13 TCTN1 MROH8 N4BP3 EVC RBBP8 AMACR TDRD15 COPZ2 PSTK IGSF6 KLRC2 DCTPP1 NME1 TTC21B PYGO2 TRMU ATXN7L1 BATF H3C2 CBX8 KLRG1

Column: jitc-2022-005548supp003.xlsx-Plasma_cell-FeatureName; jitc-2022-005548supp003.xlsx-Plasma_cell-GeneID
Genes (146): TNRC6C CD247 NAA10 TGFBR3 SARS2 HOPX SPATA13 CRTC3 DPP4 IL2RB GLRX2 MPEG1 CCL3 EIF2AK4 RESF1 ARHGAP30 SAMD3 COTL1 NAA35 LRRC7 NOTCH2 CXCL9 BHLHE40 C1R POU2F1 TRMU UBAP2L POLR3D ZNF699 TC2N FASLG ARHGEF7 SYTL2 SETD1B BCL2L11 GNLY ZNF782 SNX16 TACC3 NAA16 ZNF107 ATP9B SLFN12 RASGRP1 SORBS1 COL9A3 FOSB ARID4B ASPM TAF4B DDR1 CPNE7 TYROBP CXCL13 SPDL1 LUC7L2 WDR45B NKG7 SPOCK2 ORC6 S100A9 DDX11 CD2 GPBP1L1 EEF1AKMT1 EVL RYR3 RASSF6 SEPTIN9 CDK7 CD72 CCL4 DUSP23 IL32 CCL5 PTTG1IP CD7 EFHC1 GTF3C1 DNMBP COL19A1 NCAPH LPIN2 IL12RB2 EID2 ID2 FNIP1 TFEC SMYD5 GAN PRKCH SERPING1 CDK19 PPP6R1 DOP1A BCKDK VTI1B DTNB DNAJC10 KLRK1 CEP164 EPG5 ITPRIPL1 LAT TSNARE1 LYRM4 CD3G GZMK FYB1 TRIB3 SIRPG TTN CD3E MYO1F TPX2 SIT1 LCAT UTP11 CTDP1 CCDC88B RNF213 IKBKE KCNAB2 FXYD7 CCNL1 GGCT TIGIT CDC14A CEP95 RIPOR2 SDC4 KLRD1 LUZP1 PRF1 CD52 LMO4 IER5L IL18R1 TRIM38 NBPF12 THOC7 CENPK ST3GAL2 MCM3 LIN7B C8orf33

Column: jitc-2022-005548supp003.xlsx-Plasma_cell-GeneSymbol
Genes (147): CD2 TRIB3 TRIM38 SIRPG CDC14A S100A9 RASSF6 SDC4 WDR45B IL2RB GTF3C1 SPOCK2 SAMD3 NOTCH2 CTDP1 SERPING1 CCL5 CXCL13 VTI1B HOPX CEP95 TIGIT COL19A1 SNX16 LUC7L2 TACC3 DOP1A TRMU PPP6R1 CPNE7 SYTL2 C8orf33 FOSB CD72 BHLHE40 IKBKE CDK19 ZNF782 GGCT ORC6 GLRX2 SORBS1 PRKCH EPG5 CCL3 CRTC3 CD7 UTP11 DNMBP ID2 C1R ARHGEF7 EFHC1 CXCL9 RASGRP1 NAA16 SPDL1 TNRC6C MPEG1 FASLG GAN NAA10 CD3E COTL1 CEP164 TYROBP TC2N RESF1 SLFN12 SETD1B COL9A3 EIF2AK4 KLRD1 BCL2L11 CD3G DNAJC10 TAF4B IL32 NAA35 DDR1 PTTG1IP CCL4 CD247 CD52 LAT GNLY DTNB IL12RB2 EEF1AKMT1 BCKDK IER5L LYRM4 ARID4B CCNL1 TPX2 THOC7 RNF213 GPBP1L1 CENPK LPIN2 FYB1 FXYD7 EVL POU2F1 LCAT POLR3D SMYD5 PRF1 IL18R1 ITIH1 FNIP1 ZNF107 NCAPH SIT1 NBPF12 KLRK1 MYO1F ARHGAP30 ST3GAL2 ZNF699 GZMK SEPTIN9 TFEC LMO4 DUSP23 MCM3 ATP9B CCDC88B DDX11 EID2 LIN7B TTN LUZP1 DPP4 TGFBR3 SPATA13 RYR3 KCNAB2 TSNARE1 UBAP2L ASPM SARS2 RIPOR2 LRRC7 NKG7 ITPRIPL1 CDK7

Column: jitc-2022-005548supp003.xlsx-Proliferating_CD8-FeatureName; jitc-2022-005548supp003.xlsx-Proliferating_CD8-GeneID; jitc-2022-005548supp003.xlsx-Proliferating_CD8-GeneSymbol
Genes (148): TMEM120A FAAH CNST POLR3H ZNG1B OMA1 MUCL1 EDC4 BORA ZHX1 TSEN34 RINT1 HDLBP CTSK KCTD2 AGBL3 JAK2 SHFL EFNA4 PLPP5 FRMD8 BEX2 CCR7 TWIST1 DLL3 RMDN2 QKI GRINA OCEL1 PPP6R3 LNP1 SLC67A1 TTI1 NR4A2 MTBP DSCAML1 ZNF683 FRAT2 NRIP1 MIMS2 HSPBP1 RASGRF2 PAAF1 DHX57 CCNB2 LRRCC1 ATAD3A ZNF492 CRTAM GAA OTUD5 ZNF470 KLRF1 ZFP69 DLK2 LTBP4 ICAM4 CRELD2 GPR15 ANKRD37 CROT ZNF770 TRAPPC6A PPM1D CSPP1 UBA6 GDPD3 RELA PMF1 ZSCAN12 GOLGA1 LGALS3BP IFIT1 ANK3 LYZ DYRK1B KRT81 GFPT2 DHFR POU2AF1 C1orf56 TMEM204 SRM CD3G LIPG CIAO3 PTTG1 GTF2H2C ESR1 MDM2 AS3MT GZMK EPN1 ACTG2 STEEP1 GZMB LMNB2 CELSR2 FANCC NAPB GDPGP1 MYO5A MORN3 GPR82 PCK2 SYCE1L UFD1 CERCAM ADI1 FBXO22 METTL25B FAM184B PRPF40B FTO HDAC3 TMEM179B TNF ZNF32 USP51 STRN4 FOSB LRRC37A ZSCAN2 CRACR2B TMOD1 E2F6 CTBS MTHFD1L RTL6 LEKR1 NCR2 KLRC2 SURF6 LZTFL1 MLLT3 CXorf65 ARL17A NR1D2 NMT2 KLRG1 EIF3C IFNG TXNIP ARL6IP1 TMEM134 CD79B LZTS2 KRT86

Column: jitc-2022-005548supp003.xlsx-Regulatory_T_cell-FeatureName; jitc-2022-005548supp003.xlsx-Regulatory_T_cell-GeneID
Genes (142): VDR TNS3 GSTM4 FAM111B RALGPS2 SHC1 NPW LOC389831 ABCC5 PBK GNG8 CDCA3 PIK3AP1 XPO4 AP3D1 LMAN2L TAFA2 CDYL2 BHLHE41 RCBTB2 DPEP2 CXCL13 DUS4L RBM43 CABLES1 ALDH18A1 DGKQ GEM RDM1 TMEM184A IL9R ULBP3 SUPT3H CCDC152 IL1A PIK3C2B FLNB MVB12B CCL3 CSAG1 DTHD1 OGFOD2 CDC7 AMZ1 SPESP1 IL4R PLAC8 KLRC3 TKTL1 LRRC75A XCL1 MYO1E MOB3C SYNJ2 MOCS3 FAM228B CASTOR2 KLHL10 KBTBD8 FUCA1 SCAMP1 LILRB3 RHOBTB2 C1orf56 ZNF805 DNAJC4 DNAH8 CLU LRRIQ3 RHOXF1 KLHL34 NMT2 BBOF1 HLA-G HMMR ARHGAP11B GRIP2 HK2 CORO1C GINS3 BCL2L14 GZMB IDO1 BIRC5 PMCH LSMEM1 ZNG1C CCND1 APOLD1 EGR3 C1QB BNIPL MZB1 SPATA7 CEP15 NFKB2 CLBA1 ZBTB32 SMAGP GPR27 RGPD2 LY9 CEBPE LGALS1 CD19 FLT1 RNF157 LRRC2 CCDC24 TNFRSF9 IL21 BIN3 OR4D9 AGBL2 BTBD9 ZSCAN30 HAP1 AIFM2 DCUN1D2 CLNK PILRB C2orf92 CHEK2 KIF4A PRRG4 LDAH EIF3J MCMDC2 GPR132 ZNF780B CSRNP1 SDR42E1 MERTK LMO7 UBD IZUMO4 HAVCR1 TRIM16 ECEL1 MT1H CXCL16 FBXL22

Column: jitc-2022-005548supp003.xlsx-Regulatory_T_cell-GeneSymbol
Genes (140): CCDC152 SPESP1 IDO1 CSAG1 SYNJ2 KLHL34 CDYL2 CORO1C IL1A RNF157 CEBPE HAP1 DTHD1 CCDC24 LY9 MCMDC2 C2orf92 TKTL1 CCND1 IL21 IL9R ZBTB32 FBXL22 GRIP2 SDR42E1 ZNF805 LRRC2 CLNK LMO7 TNS3 LILRB3 CDC7 MT1H CD19 PMCH NMT2 KIF4A BCL2L14 ULBP3 MERTK CXCL13 GSTM4 BNIPL MOB3C PRRG4 PLAC8 RBM43 CLU IL4R RCBTB2 RHOBTB2 FUCA1 DNAH8 GPR132 EGR3 MOCS3 CDCA3 MYO1E C1orf56 KLRC3 FAM228B RALGPS2 PBK SMAGP CEP15 AIFM2 FLT1 XCL1 GPR27 GINS3 DCUN1D2 HAVCR1 CSRNP1 UBD NPW TRIM16 ECEL1 CXCL16 HLA-G BIRC5 RDM1 HK2 BBOF1 PIK3C2B DGKQ GEM ABCC5 LRRIQ3 BHLHE41 ZSCAN30 CLBA1 CHEK2 EIF3J KLHL10 TBC1D7 AGBL2 VDR IZUMO4 RHOXF1 XPO4 RGPD2 MZB1 CCL3 CABLES1 DUS4L HMMR GZMB LGALS1 ZNF780B TMEM184A APOLD1 BTBD9 SCAMP1 TNFRSF9 C1QB PIK3AP1 OGFOD2 FAM111B LRRC75A SPATA7 MVB12B DNAJC4 LSMEM1 GNG8 ALDH18A1 LDAH AMZ1 BIN3 OR4D9 NFKB2 KBTBD8 CASTOR2 SUPT3H FLNB AP3D1 PILRB TAFA2 LMAN2L DPEP2 SHC1

Column: jitc-2022-005548supp001.xlsx-Sheet1-Sample_number
Genes (19): RPS19 RPS18 HTR1E RPS17 RPS5 RPS27 PSMD1 FAU RPS29 RPS24 RPS20 RPS15 RPS26 RPS23 RPS13 RPS16 RPS21 RPS25 RPS28
